Paper: PMC8346570
Gene lists read by software from the paper's tables and supplementary files (Rummagene). Names were converted to human gene symbols, whatever the organism studied; row order is not kept.

Column: 41467_2021_25012_MOESM3_ESM.xlsx-TableS3_ValidationInformation-Gene
Caption: Supplementary Data 1-5
Genes (16): PHGDH ARID2 USP9X CTNNB1 TET2 ZXDA SRFBP1 KATNIP TONSL PDS5B PGR DCAF4L2 CLN5 MANEA CSMD3 IL1RAPL2
